Paper: PMC10807770
Gene lists read by software from the paper's tables and supplementary files (Rummagene). Names were converted to human gene symbols, whatever the organism studied; row order is not kept.

Column: pcbi.1011717.s001.pdf-10-TF
Genes (5): LRRFIP1, NRF1, PHOX2A, SIX4, NEUROG1

Column: pcbi.1011717.s001.pdf-10-TF_1
Genes (5): HLX, HOXA7, PURA, MYRF, NR3C2
